Gene lists read by software from the paper's tables and supplementary files (Rummagene). Names were converted to human gene symbols, whatever the organism studied; row order is not kept.

Genes (58): ABO, ADGRL3, AFAP1, ANGPT1, ANGPTL7, ANKH, ANTXR1, ARHGEF12, ATXN2, BCAS3, BICC1, CADM2, CCDC13, CELF2, CHEK2, CLIC5, COL11A1, COL8A2, EIF3L, ETS1, F5, FERMT2, FMNL2, FNDC3B, GAS7, GLIS1, GNL2, GTF2E2, HMGXB3, KALRN, KCNK5, LHPP, LMO7, LOXL1, LPP, LTBP3, MAD1L1, ME3, MECOM, MOV10, MYOC, PDE7B, PLCE1, PLEKHA7, POU6F2, RAPSN, RARB, SCFD2, SEPTIN7, SIX6, SLC2A12, SMAD6, SMG6, TCF12, THSD7A, TMEM181, TXNRD2, WNT3
Column: mmc8.xlsx-Sheet1-Unnamed_11

Genes (18): ACP2, AFAP1, ALDH9A1, ARHGAP1, BICC1, CDKN2A, DHRS7, NEU1, PACSIN3, RTL10, SEC31B, TECPR1, TES, TLCD5, TMCO1, TRIOBP, TXNRD2, WNT3
Column: mmc13.xlsx-Sheet1-Unnamed_1

Genes (1437): AADAT, ABCA13, ABCC9, ABHD12, ABHD6, ABI3BP, ABR, ACACB, ACCS, ACER2, ACKR2, ACOT1, ACOT11, ACOT2, ACP2, ACP6, ACSL6, ACSS3, ACTC1, ACTMAP, ACTR3C, ACTR8, ADA2, ADAMTS18, ADAMTS20, ADARB2, ADAT1, ADGRD1, ADHFE1, ADI1, ADPRHL1, AFG2A, AGA, AGAP9, AGPAT3, AGTR1, AHCYL2, AHNAK, AKAP3, AKR1C1, AKR1C2, ALDH1A2, ALDH1A3, ALDH2, ALDH7A1, ALDH8A1, ALDOA, ALG1, AMACR, AMIGO2, AMMECR1L, AMPD3, ANK2, ANKH, ANKLE2, ANKMY2, ANKRD10, ANKRD18A, ANKRD33B, ANKRD34C, ANO1, ANO3, ANTXR1, ANXA5, AOAH, AOX1, AP1G1, AP3M1, AP3S2, APIP, APPL2, APTX, AQP1, AQP3, ARG2, ARHGAP11A, ARHGAP18, ARHGAP44, ARHGEF12, ARHGEF26, ARHGEF35, ARHGEF37, ARHGEF5, ARHGEF7, ARMC2, ARPC2, ARPIN, ARPP21, ARRDC4, ARSJ, ASAH1, ASAP2, ASB13, ASB8, ASNSD1, ATAD3C, ATF4, ATG10, ATG14, ATIC, ATL3, ATP10D, ATP13A4, ATP23, ATP2B2, ATP2B4, ATP2C2, ATP5IF1, ATP5MC2, ATP5MC3, ATP6V0A2, ATP6V0D2, ATP6V1E1, ATP6V1E2, ATP7B, ATP9A, ATPAF1, ATPSCKMT, ATXN7L3B, AVPR1A, AZGP1, B3GLCT, BAMBI, BAZ1B, BCL2L11, BCL9, BCO2, BCR, BDH2, BEND6, BEND7, BEST1, BHLHE41, BKGD, BLM, BLTP3A, BMP4, BMPER, BMPR1B, BOLA2B, BORCS5, BPGM, BRIX1, BSPH1, C12orf60, C17orf100, C17orf113, C1QBP, C1QL1, C1QTNF1, C1orf115, C1orf141, C1orf174, C1orf198, C1orf226, C1orf50, C4orf33, C7, CA8, CAAP1, CABP5, CACHD1, CACNA1D, CACNA1S, CACNG8, CALB2, CALML4, CALN1, CAMLG, CAP2, CAPS2, CARD6, CARD8, CAT, CATSPER2, CATSPERE, CBLN3, CCDC110, CCDC122, CCDC169, CCDC171, CCDC25, CCDC30, CCDC32, CCDC77, CCDC80, CCDC81, CCK, CCZ1, CCZ1B, CD109, CD2BP2, CD300A, CD4, CD47, CD55, CD59, CD82, CDC16, CDC25A, CDC42BPA, CDC50A, CDCA7, CDCA7L, CDCA8, CDHR3, CDKN3, CDON, CDPF1, CDRT4, CEL, CENPU, CENPV, CEP104, CEP170, CEP19, CEP295, CEP41, CEP83, CERS5, CES1, CFAP119, CFAP161, CFAP206, CFAP210, CFAP221, CFAP251, CFAP418, CFAP96, CFAP97, CFDP1, CHD1L, CHFR, CHPT1, CHRNA3, CIMIP5, CIT, CKAP2, CKAP4, CLBA1, CLDN10, CLEC18A, CLEC4F, CLHC1, CLIC5, CLK4, CLOCK, CLRN1, CLTCL1, CLUL1, CMAS, CMKLR1, CMTR2, CNGB3, CNIH1, CNKSR3, CNPY3, CNTNAP4, COA1, COASY, COBL, COL11A1, COL1A2, COL25A1, COL27A1, COLEC12, COLGALT2, COMMD2, COQ7, CORO1A, COX7A2, CPE, CPPED1, CPQ, CPS1, CPSF4, CPT1B, CREB1, CREB3L2, CREB3L4, CREG1, CRELD1, CRIPT, CRYBG3, CRYM, CRYZ, CSGALNACT1, CSGALNACT2, CSPG5, CSRP2, CTDNEP1, CTSK, CXCL14, CXCR4, CYBRD1, CYP1B1, CYP39A1, CYP46A1, CYP4F11, CYP4F12, CYP4V2, CYS1, CYTH3, CZIB, DAD1, DAO, DAP, DCAF5, DCLK3, DCT, DCTN6, DDAH1, DDO, DDX11, DDX25, DDX54, DDX59, DEMA1, DERL3, DFFB, DGKD, DGKG, DGUOK, DHDH, DHFR, DHODH, DHRS1, DHRS4L2, DIPK2A, DIS3L, DISP2, DLGAP2, DMGDH, DNAAF10, DNAAF5, DNAH12, DNAH14, DNAH6, DNAJC15, DNAJC9, DNAL1, DNALI1, DNER, DOCK8, DPH1, DRC8, DRG2, DRICH1, DROSHA, DSTYK, DUSP16, DUSP18, DYNC2I1, DYNLT5, DYSF, DZANK1, E2F3, EBPL, ECE2, ECI2, EDNRB, EED, EEF1AKMT3, EFCAB6, EFHB, EFL1, EFNB3, EHF, EIF2AK2, EIF2B2, EIF2B3, EIF3C, EIF3CL, EIF3E, EIF4E3, ELFN2, ELMOD1, ELOVL1, ELOVL6, ELP3, ELSPBP1, EMC1, EMC4, EML6, EMP1, ENOSF1, ENPP5, ENTPD5, EPB41L4A, EPCAM, EPHA4, EPHA8, ERAP2, ERC1, ERC2, ERCC3, ETFA, ETFRF1, ETNPPL, EVC, EXOG, EXOSC6, EXT2, EYS, F11R, F13A1, FAAH, FADS1, FAHD1, FAM107A, FAM120B, FAM168A, FAM171A1, FAM174B, FAM20B, FAM221A, FAM227A, FAM47E, FAM47E-STBD1, FAM53B, FANCA, FAP, FAXC, FBLL1, FBLN7, FBN2, FBXL2, FBXO17, FBXO7, FEN1, FGF2, FHL2, FIGNL1, FILIP1, FLCN, FLNB, FLVCR1, FLYWCH1, FMO2, FNDC3B, FPGT-TNNI3K, FPR1, FREM2, FRK, FRRS1, FSIP2, FXYD6, FZD1, GAB2, GABRA1, GABRG2, GABRG3, GABRR3, GADD45A, GALC, GALNT1, GALNT16, GALNT3, GARIN1A, GAS7, GATAD1, GATB, GBGT1, GBP1, GBP3, GBP4, GCDH, GCLC, GDF9, GEMIN7, GEN1, GFM1, GFPT2, GGCX, GIMAP7, GIPR, GLB1L3, GLIPR1L2, GLRX5, GLT1D1, GNAL, GNG11, GNL3, GNMT, GOLGA3, GOLGA6L9, GOLGA8B, GP6, GPATCH1, GPC6, GPLD1, GPM6A, GPR135, GPR160, GPR27, GPR35, GPRIN3, GRB14, GRIN2A, GRK3, GRK4, GRK7, GRPEL1, GSDME, GSN, GSR, GSTM3, GSTM4, GSTM5, GSTT2B, GSTZ1, GTF2F1, GTF2I, GTF2IRD2, GTF3C2, H6PD, HADH, HAPLN3, HAUS4, HCLS1, HDDC2, HEATR1, HEBP1, HEBP2, HECW2, HELB, HIBADH, HIRIP3, HIVEP2, HLA-C, HLA-DOB, HLA-DQA1, HLA-DQB1, HOMER2, HPCAL4, HPS4, HRC, HSD17B12, HSP90B1, HSPB7, HSPB8, HTR2A, HYAL1, IBA57, IDH3B, IFI27L1, IFT38, IFT43, IFT57, IGDCC4, IGF2BP2, IGFBP3, IGFBP7, IGFL4, IGSF9B, IHO1, IKBIP, IL18BP, INHA, INPP5B, IPCEF1, IQCB1, IQCN, IRAG2, IRF6, IRF8, ITGA4, ITGA6, ITGA8, ITIH4, ITPR2, JAML, JAZF1, JPH1, KALRN, KBTBD12, KBTBD2, KCNG4, KCNJ8, KCNMB3, KCNMB4, KCNN3, KCTD8, KDELR3, KHNYN, KIAA0319, KIAA0825, KIAA1671, KIF13A, KIF16B, KIF1C, KIF6, KIRREL1, KITLG, KLF5, KLF7, KLHL24, KLHL41, KLHL42, KLHL6, KNOP1, KRT80, KYNU, L3HYPDH, L3MBTL3, LAMA5, LAMTOR1, LAMTOR3, LARS2, LBH, LBHD1, LCP1, LDAF1, LEF1, LEFTY1, LEKR1, LEPROTL1, LGALS3, LHPP, LHX3, LIAT1, LIG1, LIG4, LIMD1, LIMS1, LIN52, LIPA, LIPT1, LMBRD1, LMOD3, LNP1, LONP1, LONP2, LPCAT2, LPIN1, LRP11, LRP1B, LRP2, LRP2BP, LRRC34, LRRC4, LRRC4C, LRRC8D, LRRIQ3, LRRK1, LRRK2, LRTM1, LSM5, LTB4R, LTB4R2, LTBP1, LXN, LY6G5B, LYG1, LYPD5, LYRM4, LYSMD4, LYZ, MAD2L1BP, MAEL, MAN2B2, MAP1B, MAP2K5, MAP3K20, MAP3K7CL, MAPDA, MAPK10, MAPK13, MAPK3, MAPK9, MARK3, MAST4, MATN2, MCCC1, MCFD2, MCOLN1, MDH1B, ME3, MECR, MED10, MED12L, MED7, MEGF11, MEIS3, MERTK, METTL24, METTL2B, METTL9, MFF, MFN1, MFSD1, MGRN1, MGST3, MICA, MIDN, MIOS, MIPEP, MKKS, MMP16, MMP2, MNDA, MOK, MON1B, MORN5, MOV10L1, MPHOSPH6, MPP7, MPPED2, MPV17L, MRE11, MREG, MRFAP1L1, MRM2, MRPL12, MRPL18, MRPL21, MRPL34, MRPL57, MRPS10, MRPS11, MRPS25, MRPS35, MRPS9, MS4A6A, MSH3, MSRA, MT1X, MTERF4, MTHFD1, MTHFD1L, MTHFS, MTLN, MTMR12, MTRF1L, MTRR, MTTP, MYBBP1A, MYBPHL, MYLIP, MYLK4, MYO16, MYO1F, MYO5C, MYOM3, NAAA, NABP1, NACAD, NALF1, NAPB, NARF, NARS2, NBPF1, NBPF3, NCEH1, NCMAP, NCOA1, NCR3LG1, NDNF, NDUFA10, NDUFA11, NDUFAF1, NDUFAF4, NDUFS1, NDUFS5, NECAB3, NEDD9, NEFH, NEK4, NENF, NFATC4, NFE2L2, NFYA, NID1, NIPSNAP1, NLGN1, NLRP1, NME7, NMT2, NOMO3, NOP53, NOPCHAP1, NOS1AP, NOXRED1, NPHP3, NPHP4, NPIPA2, NPIPA5, NPIPA9, NPIPB12, NPIPB2, NPIPB4, NPIPB6, NPIPB9, NPLOC4, NPVF, NPY1R, NQO2, NRM, NRSN1, NSA2, NSUN2, NSUN7, NT5DC3, NTAQ1, NTM, NTN1, NTN5, NTPCR, NUAK1, NUAK2, NUDT19, NUDT7, NUP42, NUP98, NUSAP1, NWD1, OCEL1, OCLN, ODAD1, OGDH, OLFM1, OPN3, ORAI3, ORC1, OSBP, OSBPL3, OSCP1, OSGEP, OSMR, P2RX7, P2RY1, PACRG, PACRGL, PADI2, PAGR1, PAH, PAK5, PALMD, PANX1, PAQR3, PAQR6, PAQR8, PAQR9, PARP11, PARVG, PASK, PAX8, PAXBP1, PBLD, PCDHA13, PCDHA4, PCDHA7, PCDHB8, PCGF3, PCM1, PCNX1, PCOLCE2, PCP4L1, PCSK6, PCYOX1L, PDCD6, PDE1A, PDGFD, PDIA5, PDLIM5, PDZRN4, PEAK1, PEBP4, PEG10, PET117, PEX6, PFKP, PGAM1, PGCKA1, PHACTR4, PHF11, PHF24, PHLDA1, PHLDB2, PHTF2, PIBF1, PIGH, PIGZ, PILRB, PITRM1, PIWIL2, PKD1L1, PKHD1, PKP1, PKP4, PLA2G4B, PLA2G4C, PLAAT1, PLD6, PLEKHD1, PLEKHM3, PLPP7, PLXDC2, PNISR, PNMA1, POGZ, POLE4, POLM, POLN, POLR1A, POLR1D, POLR1E, POLR2D, POLR2J2, POMZP3, POU3F2, PPARA, PPFIA1, PPFIBP2, PPIC, PPIE, PPIL3, PPP1R3B, PPP1R7, PPP3CC, PPP4C, PPP4R1, PPP4R3B, PPT1, PRDM6, PRH1, PRICKLE1, PRICKLE2, PRIMPOL, PRKACB, PRNP, PRORP, PRR16, PRR5L, PRRT2, PRSS12, PSENEN, PSMD13, PSMD14, PSMD9, PSME1, PTCD2, PTER, PTGR2, PTPN21, PTPN23, PTPRR, PTPRS, PTTG1, PUS7, PXDC1, PXK, PXMP4, PYGB, QRSL1, R3HDM1, RAB15, RAB17, RAB22A, RAB32, RAB38, RAB3C, RAB3IP, RAF1, RAI14, RANBP3, RANGRF, RAP2B, RAPGEF4, RARB, RASA3, RASAL1, RASGRP3, RASL10A, RBL2, RBM19, RBM23, RBM38, RBP1, RCAN3, RCBTB1, RCC1, RCCD1, RCVRN, RDH14, RECQL, REELD1, REEP3, RELL1, RESF1, RET, RETSAT, RFC4, RFLNB, RFT1, RGMB, RGPD4, RGPD8, RGS9BP, RHOBTB3, RHOC, RHPN1, RIDA, RIIAD1, RIN2, RINL, RIOK2, RIPK1, RIPOR2, RITA1, RMDN2, RNASE6, RNASEH2B, RNASEL, RND2, RNF150, RNF182, RNF19B, RNF207, RNF212, RNPEP, RNPS1, ROGDI, RP9, RPA2, RPAP1, RPL10A, RPL36, RPL36AL, RPL37, RPL9, RPS14, RPS23, RPS27L, RRAGD, RRM1, RRP7A, RSPH3, RSPO4, RSU1, RTKN2, RTL10, RTN4, RUBCNL, RYR3, S100PBP, SAAL1, SACK1F, SAMD9L, SARAF, SAT2, SATB2, SAXO2, SCAP, SCG3, SCIN, SCP2, SDC2, SDC3, SDR39U1, SDSL, SEC14L6, SEC16B, SEC23B, SELENOK, SEMA3A, SEPTIN12, SERHL2, SERPINA5, SERPINB6, SERPINI1, SERTAD3, SESN2, SETD1A, SETD7, SETD9, SETX, SF3B2, SFRP2, SFRP4, SH2B3, SH3BP1, SH3BP5, SH3RF3, SHISAL1, SHPK, SIRT5, SLC15A2, SLC16A7, SLC19A3, SLC1A4, SLC1A5, SLC20A1, SLC22A15, SLC22A5, SLC24A4, SLC25A1, SLC25A23, SLC25A26, SLC25A27, SLC25A34, SLC25A37, SLC25A51, SLC27A6, SLC2A11, SLC35F2, SLC35F4, SLC36A1, SLC37A3, SLC41A1, SLC44A3, SLC46A3, SLC47A1, SLC48A1, SLC4A2, SLC5A6, SLC60A1, SLC7A9, SLC9C2, SLC9D1, SLCO1C1, SLIRP, SLIT2, SLITRK5, SLN, SLX4IP, SMARCAL1, SMDT1, SMIM26, SMIM8, SMOC1, SMOC2, SNAP91, SNAPC5, SNCAIP, SNN, SNTG2, SNX19, SNX25, SOCS5, SOD1, SORD, SOWAHA, SOX5, SP110, SPA17, SPAG7, SPAG8, SPARC, SPATA33, SPATA7, SPHKAP, SPINT2, SPMIP8, SPP1, SPPL3, SRCAP, SRD5A3, SREK1, SRI, SRL, SRP54, SRSF9, SSC5D, SSTR1, ST8SIA3, STAC, STARD13, STARD5, STARD7, STAT4, STEAP1, STIMATE-MUSTN1, STK33, STK38, STK39, STON1-GTF2A1L, STON2, STRC, STRIP1, STXBP5L, STYK1, STYXL1, STYXL2, SULT1C4, SUMF1, SUOX, SUPT3H, SUSD4, SUZ12, SVBP, SVIL, SYNCRIP, SYT17, TADA1, TAF10, TAF1B, TAF1C, TAGLN, TAP2, TAPT1, TAS2R20, TASOR, TASOR2, TBC1D14, TBC1D31, TBCD, TBL2, TC2N, TCEA3, TCTN2, TDG, TDP1, TDRD12, TDRD6, TDRD9, TEP1, TFAP2A, TFB1M, TFDP1, TFPI, TFPI2, THEM6, THG1L, THNSL2, THOC3, THOC7, TICAM1, TIFA, TLCD3B, TLN2, TLR1, TM2D3, TM4SF18, TMBIM6, TMC7, TMCO6, TMEM132D, TMEM139, TMEM147, TMEM165, TMEM177, TMEM18, TMEM186, TMEM196, TMEM216, TMEM219, TMEM220, TMEM229B, TMEM244, TMEM25, TMEM37, TMEM43, TMEM50B, TMEM63B, TMEM80, TMTC4, TNFRSF19, TNFSF4, TOGARAM2, TOMM6, TOMM7, TOP3A, TOR3A, TPCN2, TPM2, TPST2, TRAPPC3, TRAPPC4, TRDMT1, TRDN, TRH, TRIB3, TRIM13, TRIM22, TRIM37, TRIM66, TRIP10, TRMT9B, TRNAU1AP, TRPC3, TRPC6, TSHZ2, TSLIG1, TSPAN11, TSPAN12, TSPAN2, TSPAN33, TSPYL4, TSTD1, TTC12, TTC21A, TTC23, TTC32, TTC9C, TTK, TTLL1, TTLL7, TTN, TULP4, TUT4, TVP23C, TXLNB, TXN2, TXNDC15, TYMS, TYW1, UBAC1, UBASH3B, UBOX5, UBR2, UCK1, UCK2, UFSP2, UGDH, UGT3A1, UNC5D, UNC79, UPK3BL1, UQCRHL, URI1, URM1, UROD, USP22, USP30, USP39, USP40, USP44, USP6, UST, VAMP3, VAT1L, VAV3, VGLL3, VIPR1, VIPR2, VN1R1, VPS13C, VPS53, VSTM2B, VSX1, VWF, VXN, WARS2, WASF3, WASHC3, WBP2NL, WDR17, WDR35, WDR36, WDR5B, WDR86, WDR93, WDSUB1, WFDC3, WIPI2, WNT2B, WRNIP1, WWC1, XKR4, XKR9, XPA, XRCC2, XYLB, YDJC, YEATS2, YLPM1, ZBTB14, ZC3H4, ZCCHC24, ZDHHC11B, ZDHHC20, ZFHX2, ZFP69, ZFP69B, ZFYVE19, ZKSCAN2, ZNF100, ZNF124, ZNF132, ZNF135, ZNF155, ZNF195, ZNF208, ZNF215, ZNF232, ZNF253, ZNF257, ZNF266, ZNF273, ZNF28, ZNF287, ZNF30, ZNF304, ZNF324, ZNF329, ZNF333, ZNF362, ZNF385D, ZNF391, ZNF417, ZNF418, ZNF429, ZNF431, ZNF468, ZNF471, ZNF500, ZNF514, ZNF525, ZNF528, ZNF587, ZNF589, ZNF597, ZNF600, ZNF605, ZNF611, ZNF616, ZNF641, ZNF649, ZNF667, ZNF669, ZNF676, ZNF701, ZNF718, ZNF726, ZNF738, ZNF761, ZNF765, ZNF782, ZNF791, ZNF83, ZNF880, ZNG1B, ZNHIT1, ZNHIT6, ZPBP, ZSCAN21
Column: mmc14.xlsx-Sheet1-Supplementary_Table_13_TWAS_results_from_PrediXcan_for_GBMI-IGGC-GGLAD_meta-analysis_in_EyeGEx_retinal_tissue_Related_to_Figure_2

Genes (1436): AADAT, ABCA13, ABCC9, ABHD12, ABHD6, ABI3BP, ABR, ACACB, ACCS, ACER2, ACKR2, ACOT1, ACOT11, ACOT2, ACP2, ACP6, ACSL6, ACSS3, ACTC1, ACTMAP, ACTR3C, ACTR8, ADA2, ADAMTS18, ADAMTS20, ADARB2, ADAT1, ADGRD1, ADHFE1, ADI1, ADPRHL1, AFG2A, AGA, AGPAT3, AGTR1, AHCYL2, AHNAK, AKAP3, AKR1C1, AKR1C2, ALDH1A2, ALDH1A3, ALDH2, ALDH7A1, ALDH8A1, ALDOA, ALG1, AMACR, AMIGO2, AMMECR1L, AMPD3, ANK2, ANKH, ANKLE2, ANKMY2, ANKRD10, ANKRD18A, ANKRD33B, ANKRD34C, ANO1, ANO3, ANTXR1, ANXA5, AOAH, AOX1, AP1G1, AP3M1, AP3S2, APIP, APPL2, APTX, AQP1, AQP3, ARG2, ARHGAP11A, ARHGAP18, ARHGAP44, ARHGEF12, ARHGEF26, ARHGEF35, ARHGEF37, ARHGEF5, ARHGEF7, ARMC2, ARPC2, ARPIN, ARPP21, ARRDC4, ARSJ, ASAH1, ASAP2, ASB13, ASB8, ASNSD1, ATAD3C, ATF4, ATG10, ATG14, ATIC, ATL3, ATP10D, ATP13A4, ATP23, ATP2B2, ATP2B4, ATP2C2, ATP5IF1, ATP5MC2, ATP5MC3, ATP6V0A2, ATP6V0D2, ATP6V1E1, ATP6V1E2, ATP7B, ATP9A, ATPAF1, ATPSCKMT, ATXN7L3B, AVPR1A, AZGP1, B3GLCT, BAMBI, BAZ1B, BCL2L11, BCL9, BCO2, BCR, BDH2, BEND6, BEND7, BEST1, BHLHE41, BKGD, BLM, BLTP3A, BMP4, BMPER, BMPR1B, BOLA2-SMG1P6, BOLA2B, BORCS5, BPGM, BRIX1, BSPH1, C12orf60, C17orf100, C17orf113, C1QBP, C1QL1, C1QTNF1, C1orf115, C1orf141, C1orf174, C1orf198, C1orf226, C1orf50, C4orf33, C7, CA8, CAAP1, CABP5, CACHD1, CACNA1D, CACNA1S, CACNG8, CALB2, CALML4, CALN1, CAMLG, CAP2, CAPS2, CARD6, CARD8, CAT, CATSPER2, CATSPERE, CBLN3, CCDC110, CCDC122, CCDC169, CCDC171, CCDC25, CCDC30, CCDC32, CCDC77, CCDC80, CCDC81, CCK, CCZ1, CCZ1B, CD109, CD2BP2, CD300A, CD4, CD47, CD55, CD59, CD82, CDC16, CDC25A, CDC42BPA, CDC50A, CDCA7, CDCA7L, CDCA8, CDHR3, CDKN3, CDON, CDPF1, CDRT4, CEL, CENPU, CENPV, CEP104, CEP170, CEP19, CEP295, CEP41, CEP83, CERS5, CES1, CFAP119, CFAP161, CFAP206, CFAP210, CFAP221, CFAP251, CFAP418, CFAP96, CFAP97, CFDP1, CHD1L, CHFR, CHPT1, CHRNA3, CIMIP5, CIT, CKAP2, CKAP4, CLBA1, CLDN10, CLEC18A, CLEC4F, CLHC1, CLIC5, CLK4, CLOCK, CLRN1, CLTCL1, CLUL1, CMAS, CMKLR1, CMTR2, CNGB3, CNIH1, CNKSR3, CNPY3, CNTNAP4, COA1, COASY, COBL, COL11A1, COL1A2, COL25A1, COL27A1, COLEC12, COLGALT2, COMMD2, COQ7, CORO1A, COX7A2, CPE, CPPED1, CPQ, CPS1, CPSF4, CPT1B, CREB1, CREB3L2, CREB3L4, CREG1, CRELD1, CRIPT, CRYBG3, CRYM, CRYZ, CSGALNACT1, CSGALNACT2, CSPG5, CSRP2, CTAGE4, CTDNEP1, CTSK, CXCL14, CXCR4, CYBRD1, CYP1B1, CYP39A1, CYP46A1, CYP4F11, CYP4F12, CYP4V2, CYS1, CYTH3, CZIB, DAD1, DAO, DAP, DCAF5, DCLK3, DCT, DCTN6, DDAH1, DDO, DDX11, DDX25, DDX54, DDX59, DEMA1, DERL3, DFFB, DGKD, DGKG, DGUOK, DHDH, DHFR, DHODH, DHRS1, DHRS4L2, DIPK2A, DIS3L, DISP2, DLGAP2, DMGDH, DNAAF10, DNAAF5, DNAH12, DNAH14, DNAH6, DNAJC15, DNAJC9, DNAL1, DNALI1, DNER, DOCK8, DPH1, DRC8, DRG2, DRICH1, DROSHA, DSTYK, DUSP16, DUSP18, DYNC2I1, DYNLT5, DYSF, DZANK1, E2F3, EBPL, ECE2, ECI2, EDNRB, EED, EEF1AKMT3, EFCAB6, EFHB, EFL1, EFNB3, EHF, EIF2AK2, EIF2B2, EIF2B3, EIF3C, EIF3CL, EIF3E, EIF4E3, ELFN2, ELMOD1, ELOVL1, ELOVL6, ELP3, ELSPBP1, EMC1, EMC4, EML6, EMP1, ENOSF1, ENPP5, ENTPD5, EPB41L4A, EPCAM, EPHA4, EPHA8, ERAP2, ERC1, ERC2, ERCC3, ETFA, ETFRF1, ETNPPL, EVC, EXOG, EXOSC6, EXT2, EYS, F11R, F13A1, FAAH, FADS1, FAHD1, FAM107A, FAM120B, FAM168A, FAM171A1, FAM174B, FAM20B, FAM221A, FAM227A, FAM47E, FAM47E-STBD1, FAM53B, FANCA, FAP, FAXC, FBLL1, FBLN7, FBN2, FBXL2, FBXO17, FBXO7, FEN1, FGF2, FHL2, FIGNL1, FILIP1, FLCN, FLNB, FLVCR1, FLYWCH1, FMO2, FNDC3B, FPGT-TNNI3K, FPR1, FREM2, FRK, FRRS1, FSIP2, FXYD6, FZD1, GAB2, GABRA1, GABRG2, GABRG3, GABRR3, GADD45A, GALC, GALNT1, GALNT16, GALNT3, GARIN1A, GAS7, GATAD1, GATB, GBGT1, GBP1, GBP3, GBP4, GCDH, GCLC, GDF9, GEMIN7, GEN1, GFM1, GFPT2, GGCX, GIMAP7, GIPR, GLB1L3, GLIPR1L2, GLRX5, GLT1D1, GNAL, GNG11, GNL3, GNMT, GOLGA3, GOLGA6L9, GOLGA8B, GP6, GPATCH1, GPC6, GPLD1, GPM6A, GPR135, GPR160, GPR27, GPR35, GPRIN3, GRB14, GRIN2A, GRK3, GRK4, GRK7, GRPEL1, GSDME, GSN, GSR, GSTM3, GSTM4, GSTM5, GSTT2B, GSTZ1, GTF2F1, GTF2I, GTF2IRD2, GTF3C2, H6PD, HADH, HAPLN3, HAUS4, HCLS1, HDDC2, HEATR1, HEBP1, HEBP2, HECW2, HELB, HIBADH, HIRIP3, HIVEP2, HLA-C, HLA-DOB, HLA-DQA1, HLA-DQB1, HOMER2, HPCAL4, HPS4, HRC, HSD17B12, HSP90B1, HSPB7, HSPB8, HTR2A, HYAL1, IBA57, IDH3B, IFI27L1, IFT38, IFT43, IFT57, IGDCC4, IGF2BP2, IGFBP3, IGFBP7, IGFL4, IGSF9B, IHO1, IKBIP, IL18BP, INHA, INPP5B, IPCEF1, IQCB1, IQCN, IRAG2, IRF6, IRF8, ITGA4, ITGA6, ITGA8, ITIH4, ITPR2, JAML, JAZF1, JPH1, KALRN, KBTBD12, KBTBD2, KCNG4, KCNJ8, KCNMB3, KCNMB4, KCNN3, KCTD8, KDELR3, KHNYN, KIAA0319, KIAA0825, KIAA1671, KIF13A, KIF16B, KIF1C, KIF6, KIRREL1, KITLG, KLF5, KLF7, KLHL24, KLHL41, KLHL42, KLHL6, KNOP1, KRT80, KYNU, L3HYPDH, L3MBTL3, LAMA5, LAMTOR1, LAMTOR3, LARS2, LBH, LBHD1, LCP1, LDAF1, LEF1, LEFTY1, LEKR1, LEPROTL1, LGALS3, LHPP, LHX3, LIAT1, LIG1, LIG4, LIMD1, LIMS1, LIN52, LIPA, LIPT1, LMBRD1, LMOD3, LNP1, LONP1, LONP2, LPCAT2, LPIN1, LRP11, LRP1B, LRP2, LRP2BP, LRRC34, LRRC4, LRRC4C, LRRC8D, LRRIQ3, LRRK1, LRRK2, LRTM1, LSM5, LTB4R, LTB4R2, LTBP1, LXN, LY6G5B, LYG1, LYPD5, LYRM4, LYSMD4, LYZ, MAD2L1BP, MAEL, MAN2B2, MAP1B, MAP2K5, MAP3K20, MAP3K7CL, MAPDA, MAPK10, MAPK13, MAPK3, MAPK9, MARK3, MAST4, MATN2, MCCC1, MCFD2, MCOLN1, MDH1B, ME3, MECR, MED10, MED12L, MED7, MEGF11, MEIS3, MERTK, METTL24, METTL2B, METTL9, MFF, MFN1, MFSD1, MGRN1, MGST3, MICA, MIDN, MIOS, MIPEP, MKKS, MMP16, MMP2, MNDA, MOK, MON1B, MORN5, MOV10L1, MPHOSPH6, MPP7, MPPED2, MPV17L, MRE11, MREG, MRFAP1L1, MRM2, MRPL12, MRPL18, MRPL21, MRPL34, MRPL57, MRPS10, MRPS11, MRPS25, MRPS35, MRPS9, MS4A6A, MSH3, MSRA, MT1X, MTERF4, MTHFD1, MTHFD1L, MTHFS, MTLN, MTMR12, MTRF1L, MTRR, MTTP, MYBBP1A, MYBPHL, MYLIP, MYLK4, MYO16, MYO1F, MYO5C, MYOM3, NAAA, NABP1, NACAD, NALF1, NAPB, NARF, NARS2, NBPF1, NBPF3, NCEH1, NCMAP, NCOA1, NCR3LG1, NDNF, NDUFA10, NDUFA11, NDUFAF1, NDUFAF4, NDUFS1, NDUFS5, NECAB3, NEDD9, NEFH, NEK4, NENF, NFATC4, NFE2L2, NFYA, NID1, NIPSNAP1, NLGN1, NLRP1, NME7, NMT2, NOMO3, NOP53, NOPCHAP1, NOS1AP, NOXRED1, NPHP3, NPHP4, NPIPA2, NPIPA5, NPIPB2, NPIPB4, NPIPB6, NPIPB9, NPLOC4, NPVF, NPY1R, NQO2, NRM, NRSN1, NSA2, NSUN2, NSUN7, NT5DC3, NTAQ1, NTM, NTN1, NTN5, NTPCR, NUAK1, NUAK2, NUDT19, NUDT7, NUP42, NUP98, NUSAP1, NWD1, OCEL1, OCLN, ODAD1, OGDH, OLFM1, OPN3, ORAI3, ORC1, OSBP, OSBPL3, OSCP1, OSGEP, OSMR, P2RX7, P2RY1, PACRG, PACRGL, PADI2, PAGR1, PAH, PAK5, PALMD, PANX1, PAQR3, PAQR6, PAQR8, PAQR9, PARP11, PARVG, PASK, PAX8, PAXBP1, PBLD, PCDHA13, PCDHA4, PCDHA7, PCDHB8, PCGF3, PCM1, PCNX1, PCOLCE2, PCP4L1, PCSK6, PCYOX1L, PDCD6, PDE1A, PDGFD, PDIA5, PDLIM5, PDZRN4, PEAK1, PEBP4, PEG10, PET117, PEX6, PFKP, PGAM1, PGCKA1, PHACTR4, PHF11, PHF24, PHLDA1, PHLDB2, PHTF2, PIBF1, PIGH, PIGZ, PILRB, PITRM1, PIWIL2, PKD1L1, PKHD1, PKP1, PKP4, PLA2G4B, PLA2G4C, PLAAT1, PLD6, PLEKHD1, PLEKHM3, PLPP7, PLXDC2, PNISR, PNMA1, POGZ, POLE4, POLM, POLN, POLR1A, POLR1D, POLR1E, POLR2D, POLR2J2, POLR2J3, POMZP3, POU3F2, PPARA, PPFIA1, PPFIBP2, PPIC, PPIE, PPIL3, PPP1R3B, PPP1R7, PPP3CC, PPP4C, PPP4R1, PPP4R3B, PPT1, PRDM6, PRH1, PRICKLE1, PRICKLE2, PRIMPOL, PRKACB, PRNP, PRORP, PRR16, PRR5L, PRRT2, PRSS12, PSENEN, PSMD13, PSMD14, PSMD9, PSME1, PTCD2, PTER, PTGR2, PTPN21, PTPN23, PTPRR, PTPRS, PTTG1, PUS7, PXDC1, PXK, PXMP4, PYGB, QRSL1, R3HDM1, RAB15, RAB17, RAB22A, RAB32, RAB38, RAB3C, RAB3IP, RAF1, RAI14, RANBP3, RANGRF, RAP2B, RAPGEF4, RARB, RASA3, RASAL1, RASGRP3, RASL10A, RBL2, RBM19, RBM23, RBM38, RBP1, RCAN3, RCBTB1, RCC1, RCCD1, RCVRN, RDH14, RECQL, REELD1, REEP3, RELL1, RESF1, RET, RETSAT, RFC4, RFLNB, RFT1, RGMB, RGPD4, RGPD8, RGS9BP, RHOBTB3, RHOC, RHPN1, RIDA, RIIAD1, RIN2, RINL, RIOK2, RIPK1, RIPOR2, RITA1, RMDN2, RNASE6, RNASEH2B, RNASEL, RND2, RNF150, RNF182, RNF19B, RNF207, RNF212, RNPEP, RNPS1, ROGDI, RP9, RPA2, RPAP1, RPL10A, RPL36, RPL36AL, RPL37, RPL9, RPS14, RPS23, RPS27L, RRAGD, RRM1, RRP7A, RSPH3, RSPO4, RSU1, RTKN2, RTL10, RTN4, RUBCNL, RYR3, S100PBP, SAAL1, SACK1F, SAMD9L, SARAF, SAT2, SATB2, SAXO2, SCAP, SCG3, SCIN, SCP2, SDC2, SDC3, SDR39U1, SDSL, SEC14L6, SEC16B, SEC23B, SELENOK, SEMA3A, SEPTIN12, SERHL2, SERPINA5, SERPINB6, SERPINI1, SERTAD3, SESN2, SETD1A, SETD7, SETD9, SETX, SF3B2, SFRP2, SFRP4, SH2B3, SH3BP1, SH3BP5, SH3RF3, SHISAL1, SHPK, SIRT5, SLC15A2, SLC16A7, SLC19A3, SLC1A4, SLC1A5, SLC20A1, SLC22A15, SLC22A5, SLC24A4, SLC25A1, SLC25A23, SLC25A26, SLC25A27, SLC25A34, SLC25A37, SLC25A51, SLC27A6, SLC2A11, SLC35F2, SLC35F4, SLC36A1, SLC37A3, SLC41A1, SLC44A3, SLC46A3, SLC47A1, SLC48A1, SLC4A2, SLC5A6, SLC60A1, SLC7A9, SLC9C2, SLC9D1, SLCO1C1, SLIRP, SLIT2, SLITRK5, SLN, SLX4IP, SMARCAL1, SMDT1, SMIM26, SMIM8, SMOC1, SMOC2, SNAP91, SNAPC5, SNCAIP, SNN, SNTG2, SNX19, SNX25, SOCS5, SOD1, SORD, SOWAHA, SOX5, SP110, SPA17, SPAG7, SPAG8, SPARC, SPATA33, SPATA7, SPHKAP, SPINT2, SPMIP8, SPP1, SPPL3, SRCAP, SRD5A3, SREK1, SRI, SRL, SRP54, SRSF9, SSC5D, SSTR1, ST8SIA3, STAC, STARD13, STARD5, STARD7, STAT4, STEAP1, STIMATE-MUSTN1, STK33, STK38, STK39, STON1-GTF2A1L, STON2, STRC, STRIP1, STXBP5L, STYK1, STYXL1, SULT1C4, SUMF1, SUOX, SUPT3H, SUSD4, SUZ12, SVBP, SVIL, SYNCRIP, SYT17, TADA1, TAF10, TAF1B, TAF1C, TAGLN, TAP2, TAPT1, TAS2R20, TASOR, TASOR2, TBC1D14, TBC1D31, TBCD, TBL2, TC2N, TCEA3, TCTN2, TDG, TDP1, TDRD12, TDRD6, TDRD9, TEP1, TFAP2A, TFB1M, TFDP1, TFPI, TFPI2, THEM6, THG1L, THNSL2, THOC3, THOC7, TICAM1, TIFA, TLCD3B, TLN2, TLR1, TM2D3, TM4SF18, TMBIM6, TMC7, TMCO6, TMEM132D, TMEM139, TMEM147, TMEM165, TMEM177, TMEM18, TMEM186, TMEM196, TMEM216, TMEM219, TMEM220, TMEM229B, TMEM244, TMEM25, TMEM37, TMEM43, TMEM50B, TMEM63B, TMEM80, TMTC4, TNFRSF19, TNFSF4, TOGARAM2, TOMM6, TOMM7, TOP3A, TOR3A, TPCN2, TPM2, TPST2, TRAPPC3, TRAPPC4, TRDMT1, TRDN, TRH, TRIB3, TRIM13, TRIM22, TRIM37, TRIM66, TRIP10, TRMT9B, TRNAU1AP, TRPC3, TRPC6, TSHZ2, TSLIG1, TSPAN11, TSPAN12, TSPAN2, TSPAN33, TSPYL4, TSTD1, TTC12, TTC21A, TTC23, TTC32, TTC9C, TTK, TTLL1, TTLL7, TTN, TULP4, TUT4, TVP23C, TXLNB, TXN2, TXNDC15, TYMS, TYW1, UBAC1, UBASH3B, UBOX5, UBR2, UCK1, UCK2, UFSP2, UGDH, UGT3A1, UNC5D, UNC79, UPK3BL1, UQCRHL, URI1, URM1, UROD, USP22, USP30, USP39, USP40, USP44, USP6, UST, VAMP3, VAT1L, VAV3, VGLL3, VIPR1, VIPR2, VN1R1, VPS13C, VPS53, VSTM2B, VSX1, VWF, VXN, WARS2, WASF3, WASHC3, WBP2NL, WDR17, WDR35, WDR36, WDR5B, WDR86, WDR93, WDSUB1, WFDC3, WIPI2, WNT2B, WRNIP1, WWC1, XKR4, XKR9, XPA, XRCC2, XYLB, YDJC, YEATS2, YLPM1, ZBTB14, ZC3H4, ZCCHC24, ZDHHC11B, ZDHHC20, ZFHX2, ZFP69, ZFP69B, ZFYVE19, ZKSCAN2, ZNF100, ZNF124, ZNF132, ZNF135, ZNF155, ZNF195, ZNF208, ZNF215, ZNF232, ZNF253, ZNF257, ZNF266, ZNF273, ZNF28, ZNF287, ZNF30, ZNF304, ZNF324, ZNF329, ZNF333, ZNF362, ZNF385D, ZNF391, ZNF417, ZNF418, ZNF429, ZNF431, ZNF468, ZNF471, ZNF500, ZNF514, ZNF525, ZNF528, ZNF587, ZNF589, ZNF597, ZNF600, ZNF605, ZNF611, ZNF616, ZNF641, ZNF649, ZNF667, ZNF669, ZNF676, ZNF701, ZNF718, ZNF726, ZNF738, ZNF761, ZNF765, ZNF782, ZNF791, ZNF83, ZNF880, ZNG1B, ZNHIT1, ZNHIT6, ZPBP, ZSCAN21
Column: mmc14.xlsx-Sheet1-Unnamed_1

Genes (229): A3GALT2, AARSD1, ABCA1, ABHD18, ABITRAM, ACKR2, ACP2, ACTR1B, ADAMTS8, ADGRG6, AFAP1, AGBL2, AKR1A1, ALDH1L2, ALDH9A1, ANGPTL2, ANKRD35, ANKRD36, ANKRD54, AP2B1, ARHGAP1, ARHGEF1, ARHGEF12, ATAT1, ATP5MC1, ATP5MK, B2M, BAG6, BANF1, BCAR3, BICC1, BICD2, BRI3, C14orf39, C1QTNF4, C1orf54, C22orf23, C2orf81, C4A, C6orf47, CA14, CADM2, CAV1, CAV2, CBFA2T2, CCDC138, CCDC71, CD37, CDH11, CDK2AP1, CDKN2A, CDKN2B, CELF2, CERS5, CHEK2, CKAP5, CLIC5, CMTM1, CNTF, COL4A4, COPZ2, CPNE8, CSKMT, CSTPP1, CTNNBIP1, CYB561D2, CYP4B1, DDB2, DDHD1, DGCR6, DGKG, DHRS7, EFNA1, EHBP1L1, EMID1, ENG, ENPP5, ETV7, F2, FAM53B, FBXL12, FBXO32, FBXO4, FERMT2, FHL3, FNBP1L, FNBP4, GALR3, GAS7, GCAT, GINS1, GLYAT, GNL2, GOLGA8H, GPHRA, GPR88, GTF2E2, H1-0, HHATL, HMGN1, HMGN4, HMGXB3, HSCB, IRAK3, ITGA10, ITGB3, ITGB5, KALRN, KANSL1, KCNK7, KCTD20, KLF5, LAMTOR3, LMX1B, LOXL1, LRMDA, LRP4, LRRC37A, LTBP2, MAP10, MAPT, MARCHF7, ME1, ME3, MEAF6, MFSD8, MGST3, MICAL3, MICALL1, MINPP1, MLX, MMP9, MNS1, MOV10, MRPS18B, MRPS28, MTAP, MTCH2, MTFR2, MTMR4, MTUS1, MVB12B, MVP, MXRA8, MYBPC3, MYL4, MZT2B, NCR3LG1, NDUFA6, NDUFS3, NEU1, NOC3L, NUDT2, PACSIN3, PARG, PBX2, PCDHB3, PCNX4, PEX1, PICK1, PNPT1, POLR2F, POLR3GL, POM121C, PPM1A, PPM1J, PRDX1, PRRT2, PRSS23, PSMC3, PTGES3L, PTPMT1, QPCTL, RALGPS1, RAPSN, RASSF1, RBM48, RND2, RPS14, RTL10, SCG3, SEC31B, SEMA3E, SF3A3, SFI1, SIX6, SLC16A8, SLC2A12, SLC35E2B, SLC38A3, SLC39A13, SMARCC2, SNX32, SRSF3, STK38, SULT1C4, SYNDIG1L, TBPL1, TBX1, TCF12, TECPR1, TES, THSD7A, TLCD5, TMCO1, TMED2, TMEM181, TNS1, TOE1, TRAPPC3, TRIOBP, TRMT5, TTC28, TUT1, TXNRD2, UBE2M, UBE2Z, UCK2, UTP11, VAT1, WNT3, ZAP70, ZBTB24, ZNF169, ZNF257, ZNF280D, ZNF346, ZNF408, ZNF676
Column: mmc15.xlsx-Sheet1-Unnamed_1

Genes (19): ACOX3, CCDC88C, CTDSPL, CTTNBP2, FOXQ1, LTO1, MAP3K1, MFF, MPDZ, MYNN, OXR1, RELN, RERE, SEPTIN7, SMG6, SPNS3, SYNE3, TSPYL4, ZNF638
Column: mmc16.xlsx-Sheet1-Unnamed_1

Genes (178): ABCA1, ABHD18, ACOX3, ACP2, ACTR1B, ADAMTS8, ADGRG6, AFAP1, AGBL2, AKR1A1, ALDH1L2, ANKRD35, ANKRD36, AP2B1, ARHGAP1, ARHGEF1, ARHGEF12, ATAT1, ATP5MC1, ATP5MK, BAG6, BCAR3, BICC1, BICD2, C1orf54, CADM2, CAV1, CAV2, CBFA2T2, CCDC88C, CDH11, CDK2AP1, CDKN2A, CDKN2B, CELF2, CERS5, CHEK2, CKAP5, CNTF, COL4A4, COPZ2, CPNE8, CSTPP1, CTDSPL, CTNNBIP1, CTTNBP2, CYP4B1, DDB2, DGKG, EFNA1, EHBP1L1, EMID1, ENG, F2, FAM53B, FBXO32, FBXO4, FERMT2, FHL3, FNBP1L, FNBP4, FOXQ1, GALR3, GAS7, GLYAT, GNL2, GPHRA, GPR88, HHATL, HMGN1, HMGN4, HMGXB3, HSCB, ITGA10, ITGB5, KALRN, KANSL1, KCNK7, KCTD20, KLF5, LAMTOR3, LMX1B, LOXL1, LRMDA, LRP4, LRRC37A, LTBP2, LTO1, MAP3K1, MAPT, MARCHF7, ME1, ME3, MFF, MFSD8, MICAL3, MLX, MMP9, MNS1, MOV10, MPDZ, MRPS18B, MRPS28, MTAP, MTCH2, MTMR4, MTUS1, MVB12B, MVP, MXRA8, MYBPC3, MYNN, NCR3LG1, NDUFS3, NEU1, NOC3L, NUDT2, OXR1, PACSIN3, PBX2, PCNX4, PEX1, POM121C, PPM1A, PRDX1, PRSS23, PSMC3, PTGES3L, PTPMT1, QPCTL, RAPSN, RELN, RERE, RND2, SEMA3E, SEPTIN7, SF3A3, SFI1, SIX6, SLC16A8, SLC2A12, SLC35E2B, SLC39A13, SMARCC2, SMG6, SPNS3, SRSF3, STK38, SULT1C4, SYNDIG1L, TBPL1, TBX1, TCF12, TECPR1, THSD7A, TMCO1, TMED2, TMEM181, TNS1, TOE1, TRAPPC3, TRIOBP, TSPYL4, TTC28, TUT1, TXNRD2, UBE2M, UCK2, VAT1, WNT3, ZAP70, ZBTB24, ZNF169, ZNF257, ZNF346, ZNF408, ZNF638, ZNF676
Column: mmc17.xlsx-Sheet1-Unnamed_1

Paper: PMC10897632
